Paper: PMC13776620
Source: Rummagene, which extracts columns of genes from supplementary tables. Genes are given as human symbols even where the study used another organism, and not in the table's order.

Column: ACEL-25-e70849-s003.xlsx-Sheet1-Gene
Genes (13): ACAN, BMP2, BMP6, CHSY1, COL2A1, CPSF6, DKK3, FOS, HNRNPH1, PTGS2, SOX9, WNT11, WNT5A
